Paper: PMC13463389
Source: Rummagene, which extracts columns of genes from supplementary tables. Genes are given as human symbols even where the study used another organism, and not in the table's order.

Column: v1.xml-Table_2-Nr
Genes (6): C2 C3 C4A C5 C6 C7
